Paper: PMC7842053
Gene lists read by software from the paper's tables and supplementary files (Rummagene). Names were converted to human gene symbols, whatever the organism studied; row order is not kept.

Column: 13287_2020_2124_MOESM1_ESM.docx-1-Probe; 13287_2020_2124_MOESM1_ESM.docx-2-Intron; 13287_2020_2124_MOESM1_ESM.docx-4-Gene
Caption: using 2 × ChamQ SYBR qPCR Master Mix (Vazyme, USA). The PCR reaction mixture (**1**)  Additional file 1: Table S1. The primer sequences used for quantitative real-time PCR. Table S2. The probes used for Northern blot. Table S3. The primers used for semi-quantitative RT-PCR. Table S4. The siRNA sequences used for gene silencing. Table S5. The primer sequences used for gene overexpression
Genes (6): SYT7 DOCK2 RNF128 TPPP3 DAPK1 EIF3H
